Paper: PMC12586182
Gene lists read by software from the paper's tables and supplementary files (Rummagene). Names were converted to human gene symbols, whatever the organism studied; row order is not kept.

Column: fonc-15-1667291.nxml-Table_1-Kinase
Genes (14): FGFR3 PDGFRA MAP3K9 FGFR1 SIK3 FGFR2 MAP2K1 BTK FGFR4 BRAF MAP2K2 TEC MAPK1 MAPK3

Column: fonc-15-1667291.nxml-Table_1-IC50_in_nmol_L
Genes (11): TEC BTK MAP2K2 FGFR1 MAPK1 SIK3 MAP2K1 FGFR3 FGFR2 MAPK3 FGFR4

Column: Table3.xlsx-Biochemical_kinase_profiling-Supplementary_Table_S3_Percentage_inhibition_of_kinase_enzyme_activity_by_1_µmol_L_of_BTK_inhibitor
Genes (177): FLT4 FES EPHB2 TXK PLK2 SPHK2 WNK1 MAPK8 JAK3 NEK6 KDR PBK CLK3 PTK6 CHEK1 STK3 MAPK10 EPHB3 EPHB1 MAPKAPK3 BRSK1 FGFR3 PAK4 PHKG2 KIT EGFR PKD2 DCLK2 PKN1 FGFR2 CLK1 MST1 SRM FGFR1 SRPK1 EPHA6 RPS6KA1 PRKX STK38L HCK AXL EPHA4 RET TYK2 MKNK2 BRSK2 ITK ROS1 SYK EPHA8 DAPK1 MAP4K2 DDR1 TEK NEK7 FGFR4 EPHA7 STK10 MARK3 PLK3 PAK2 TNIK BLK EIF2AK2 CIT FER INSRR BTK LTK MAPKAPK2 JAK2 SGK3 PIM3 SGK1 ERBB4 EPHA3 MARK2 MARK1 TYRO3 HIPK2 ERBB2 TSSK3 DYRK3 EIF2AK3 TNK1 MELK NTRK1 FRK MARK4 EPHA2 AKT1 CSF1R NIM1K LCK SRC SRPK3 CLK2 EPHA1 NTRK3 RPS6KA3 AKT3 EPHB4 WNK3 FLT1 CSK SGK2 PTK2 PASK HIPK4 STK26 MET BMX PLK1 MAPK9 PIM2 TSSK1B RPS6KA2 PAK5 RPS6KA6 MYLK2 MUSK IRAK1 PAK1 PIM1 ALK MST1R DDR2 WNK2 PKD1 DYRK1A RPS6KA5 ROCK2 EEF2K LATS2 NTRK2 FGR INSR TNK2 AKT2 TSSK2 NEK1 IRAK4 MAPKAPK5 AURKB MAP4K4 DYRK2 HIPK3 TAOK2 MERTK NEK4 PTK2B PAK6 ZAP70 NEK2 IGF1R HIPK1 PDK1 EPHA5 TEC PDK2 NEK9 RPS6KA4 MKNK1 MINK1 SPHK1 STK24 SLK FLT3 SRPK2 JAK1 SIK2 PHKG1 AURKC TBK1 ROCK1 DYRK1B CHEK2
